Paper: PMC11315143
Gene lists read by software from the paper's tables and supplementary files (Rummagene). Names were converted to human gene symbols, whatever the organism studied; row order is not kept.

Column: mmc1.docx-1-OSCSRDEGs
Genes (626): ABCA1, ABCB8, ABCC6, ABL1, ACE, ACP1, ACTB, ADA, ADAM17, ADCYAP1, ADIPOQ, ADM, ADRB3, AGER, AGT, AGTR1, AHR, AIFM1, AKR1B1, AKT1, AKT2, ALB, ALDH2, ALDH3A2, ALDH7A1, ALDOA, ALOX12, ALOX5, ANXA1, ANXA2, ANXA5, APAF1, APEX1, APOA1, APOD, APOE, APOH, APP, AR, ARG2, ATF2, ATF3, ATF4, ATF6, ATM, ATP2A2, ATP7A, ATXN1, B2M, BACH1, BACH2, BAD, BAK1, BAX, BCL2, BCL2L1, BCL6, BDNF, BECN1, BIRC5, BLVRA, BMI1, BMP2, BMP4, BMP6, BRAF, BRCA1, BRCA2, BTK, BTRC, CALCA, CALR, CAMK1, CANX, CASP1, CASP2, CASP3, CASP4, CASP7, CASP8, CASP9, CAT, CAV1, CBS, CCL2, CCL20, CCL4, CCL5, CCND1, CCS, CD14, CD36, CD40LG, CD44, CDC25C, CDC37, CDH1, CDK4, CDK5, CDK6, CDKN1A, CDKN1B, CDKN2A, CDKN2B, CDKN3, CEBPB, CFH, CHEK1, CHEK2, CHKA, CHUK, CLTC, CLU, CNTF, COL2A1, COX5A, CP, CRAT, CREB1, CREBBP, CRYAB, CS, CSNK1D, CTCF, CTNNB1, CTSB, CTSD, CTSH, CTSS, CTSZ, CUL3, CXCL1, CXCL2, CYBA, CYBB, CYCS, CYP1B1, DAXX, DCT, DDAH2, DDIT3, DDX1, DHCR24, DKC1, DKK1, DNAJB1, DNAJB2, DNM1L, DNMT1, DPP4, DUSP1, DUSP6, E2F1, EEF1A1, EEF1B2, EEF1D, EEF2, EGF, EGFR, EGR1, EIF2AK2, EIF2S1, EIF4E, ELAVL1, ELN, ENDOG, ENG, ENO1, EP300, EPHA3, EPHX1, EPO, ERBB2, ERCC1, ERCC2, ERCC3, ERCC5, ERCC6, ERN1, ESR1, ESR2, ETS2, EZH2, F3, FAM120A, FANCC, FAS, FASLG, FDXR, FGF1, FGF2, FGF7, FLT1, FN1, FOS, FOSB, FOSL1, FOXA1, FOXM1, FTL, FTO, FUS, FXN, FYN, G3BP1, G6PD, GADD45A, GAPDH, GCH1, GCLC, GFAP, GGT1, GJA1, GLA, GLO1, GLRX, GLS, GLUL, GPT, GPX4, GRB2, GSK3B, GSR, GSS, GSTA1, GSTA4, GSTM1, GSTM2, GSTM3, GSTM4, GSTM5, GSTO1, GSTP1, GSTZ1, HADHA, HAX1, HBA1, HBB, HBEGF, HDAC1, HDAC2, HDAC3, HDAC4, HDAC6, HDAC9, HGF, HIF1A, HMGB1, HMGCR, HMOX1, HNF4A, HRAS, HSD17B10, HSF1, HSP90AA1, HSP90AB1, HSP90B1, HSPA12A, HSPA1A, HSPA1B, HSPA1L, HSPA2, HSPA4, HSPA5, HSPA6, HSPA8, HSPA9, HSPB2, HSPD1, HTR2A, HTRA2, HUWE1, IAPP, ICAM1, IDE, IDH1, IFI16, IFNA1, IFNG, IGF1, IGF1R, IGFBP7, IL10, IL17A, IL18, IL1A, IL1B, IL1RN, IL2, IL3, IL33, IL4, IL6, INS, INSR, IRS1, ITGB1, ITGB3, JAK1, JAK2, JUN, JUNB, JUND, KDR, KEAP1, KL, KNG1, KRAS, KRT1, KRT18, KRT8, LANCL1, LCK, LCN2, LEP, LGALS3, LIG3, LMNA, LMNB1, LONP1, LOX, LRP2, LYN, MAF, MAFK, MAOA, MAP2K1, MAP2K2, MAP2K3, MAP2K4, MAP2K6, MAP2K7, MAP3K1, MAP3K5, MAP3K7, MAP4K4, MAPK1, MAPK10, MAPK11, MAPK12, MAPK13, MAPK14, MAPK3, MAPK7, MAPK8, MAPK9, MAPKAPK2, MAPKAPK3, MAPKAPK5, MAPT, MC1R, MCL1, MDM2, MDM4, ME1, MECP2, MEF2A, MET, MFN2, MICB, MLH1, MMP1, MMP14, MMP2, MMP3, MMP9, MPO, MSH2, MT1X, MTHFR, MYC, NCF2, NCF4, NDRG1, NDUFA6, NDUFA7, NDUFA9, NDUFAB1, NDUFB5, NDUFB7, NDUFB8, NDUFS1, NDUFS2, NDUFS3, NDUFS4, NDUFS5, NDUFS6, NDUFS7, NDUFS8, NDUFV1, NDUFV2, NEDD4, NFE2L2, NFIC, NFIX, NFKB1, NFKBIA, NLRP3, NME1, NONO, NOS1, NOS3, NOX1, NPM1, NQO1, NR2C2, NR3C1, NR3C2, NRF1, NUCLEOLIN, NUDT1, NUP153, NUP62, NUP98, ODC1, OGDH, OGG1, OLR1, OPTN, P4HB, PAK2, PARK7, PARP1, PCNA, PDGFB, PDIA3, PECAM1, PEPD, PFKFB3, PGK1, PGR, PIK3C2A, PIK3CA, PIK3CB, PIK3CG, PIM1, PIN1, PINK1, PLA2G7, PLAT, PLAU, PLAUR, PLD2, PMAIP1, PML, POLB, POLG, POMC, PON2, POU2F1, PPARA, PPARD, PPARG, PPIA, PPIG, PPP1R15A, PPP3CA, PPP3R1, PPP5C, PRDX1, PRDX2, PRDX3, PRDX4, PRDX6, PRKAA1, PRKAA2, PRKAB1, PRKCA, PRKCD, PRKCZ, PRKD1, PRKD2, PRKDC, PRMT1, PRNP, PRODH, PSEN1, PSMA7, PSMB5, PSMD1, PTAFR, PTEN, PTGS2, PTK2, PTMA, PTPN11, PTPN6, PXN, PYCR1, RAC1, RAD50, RAD51, RAD51C, RAF1, RAN, RANBP2, RARA, RB1, RBBP4, RBBP7, RECQL4, RELA, REST, RHOA, RING1, RIPK1, RORA, RPS27A, RPS6KA1, RPS6KB1, RUNX2, RUNX3, SAA1, SDHB, SELE, SELP, SENP3, SERPINA4, SERPINB5, SERPINE1, SERPINF1, SETD2, SETX, SFN, SFPQ, SHC1, SHH, SLC23A2, SLC25A4, SLC25A5, SLC3A2, SLPI, SMAD2, SMAD3, SMAD4, SMARCA4, SNCA, SOD1, SOD2, SOD3, SP1, SP3, SPARC, SPP1, SQSTM1, SRC, SREBF1, STAT1, STAT3, STK11, STK3, STK4, SUMO1, SUMO2, SUMO3, SYK, TARDBP, TERF2, TERT, TF, TFAM, TFAP2A, TFRC, TGFA, TGFB1, TGFB2, TGM2, TH, TIMP1, TJP1, TKT, TLR2, TLR3, TNF, TNFRSF1A, TNFRSF1B, TNFSF10, TNFSF11, TOP1, TP53, TPM1, TRAF2, TRAF6, TRAP1, TRPC6, TSC2, TTK, TXN, TXN2, TXNIP, TXNRD1, TXNRD2, TYR, TYRP1, UBB, UBC, UBE2I, UBE3A, UCHL1, UCP2, ULK1, USP7, USP9X, VCAM1, VCP, VDAC1, VDR, VEGFA, VHL, VIM, VIP, VWF, WNT1, WRN, XDH, XPO1, XRCC1, XRCC3, XRCC5, XRCC6, YAP1, YWHAB, YWHAE, YWHAH, YWHAQ, YWHAZ

Column: mmc1.docx-1-OSCSRDEGs_1
Genes (626): ABCD3, ABI2, ACAT1, ACTA2, ADAM10, ADAR, ADNP, ADORA2A, ADRB1, ADRM1, AFG3L2, AHCY, AHCYL1, AHSA1, AHSG, AKAP12, AKAP8L, ALOX5AP, ALPP, ANGPT1, ANGPT2, ANP32A, AP2B1, APC, API5, APLP1, AQP3, AREG, ASAH1, ASTN2, ATG5, ATR, AURKA, AXL, BAG2, BAG5, BARD1, BASP1, BCL11A, BCL2L2, BCR, BDKRB2, BGLAP, BIK, BIRC3, BLM, BLMH, BMPR1A, BRD4, BTG1, BTG2, BUB1B, BUB3, C1QBP, C5, CACYBP, CALB1, CALM1, CAMP, CAPN1, CAPZA2, CARM1, CASP6, CBX2, CBX4, CBX6, CCNA2, CCNB1, CCR7, CCT3, CCT5, CD151, CD24, CD34, CD38, CD47, CD53, CD70, CD80, CD86, CDC25A, CDC25B, CDC42, CDC5L, CDC6, CDC73, CDH5, CDK5R1, CDKN2C, CDKN2D, CEBPA, CEBPZ, CFD, CFL1, CFLAR, CGA, CHD4, CHGA, CHRDL1, CIRBP, CKB, CLDN4, CLIC1, CLPP, CNR2, CNTN2, COPS5, COPS6, COQ7, CPT1A, CRABP2, CREM, CRTC1, CSDE1, CSE1L, CSF1, CSF1R, CSF2, CSF3, CSNK2A2, CSNK2B, CSTF3, CTBP2, CTNND1, CTRL, CTTN, CUL1, CUL2, CUL4A, CX3CL1, CX3CR1, CXCL11, CXCL5, CXCL6, CXCR4, CXCR6, CYB561, CYB5R3, CYC1, DAO, DCN, DDB1, DDB2, DDOST, DDX17, DDX21, DDX24, DDX3X, DDX5, DHFR, DHX9, DICER1, DIO3, DKK3, DLD, DLG4, DLST, DMD, DNAJA1, DNAJA2, DNTT, DRD1, DUSP4, E2F2, E2F3, EDF1, EDNRA, EED, EEF1G, EIF4A1, EIF4B, EIF4G1, EIF5A, EIF5B, ELAVL4, ELK1, EMD, EPHA2, ERCC4, ERG, ESRRA, ETS1, EWSR1, F9, FABP4, FADD, FADS2, FANCA, FASN, FBL, FECH, FGF9, FGFR1, FGFR2, FKBP5, FLT4, FMR1, FOXA2, FOXF1, FXR1, GATA4, GH1, GLB1, GLI1, GOLGA4, GPI, GRIN1, GRK4, GRN, GSN, GTF3C1, GTF3C2, GYS1, HADHB, HAS2, HCFC1, HDLBP, HES1, HIPK2, HLA-G, HMGA1, HMGA2, HMMR, HOXA5, HPRT1, HRH1, HSD17B4, HSPE1, HTRA1, HYOU1, ICMT, IFITM3, IFNB1, IGF2BP3, IGFBP1, IKBKG, IL11, IL13, IL15, IL1R1, IL24, IL2RA, IL2RB, ILF2, ILF3, IMMT, ING1, INHA, IPO7, IPO8, IQGAP1, IRF1, IRF3, IRF7, IRS2, ITGA2, ITGA2B, ITGAM, ITGAV, ITGB4, ITPKA, ITPR1, ITPR2, KCNA2, KCNH2, KHDRBS1, KHSRP, KIR2DL4, KIR3DL1, KLF10, KLF5, KLK3, KLRK1, KPNA1, KPNB1, LBR, LDHA, LDHB, LEPR, LGALS1, LGALS3BP, LIF, LIG1, LMNB2, LOXL1, LPL, MAGED2, MAP1LC3B, MAP2, MARCKS, MAT2A, MAX, MBP, MCAM, MCM3, MCM4, MCM5, MCM7, MDH1, MDH2, ME2, MEF2D, METTL3, MFN1, MGMT, MINK1, MITF, MKNK1, MME, MMP13, MMP7, MSH6, MSN, MSX2, MTA1, MTHFD1, MUC4, MYCN, MYF5, MZF1, NBN, NCAM1, NCAPH2, NCK1, NCOA1, NCOA3, NCOR1, NDRG2, NEDD8, NEU1, NF2, NFIB, NFKB2, NFYC, NGFR, NOLC1, NOTCH3, NR1H3, NRG1, NRP1, NT5E, NTF3, NTRK1, NTRK3, NUAK1, NUMA1, NUP155, NUP88, NUP93, NUPR1, OGT, OPA1, OPRM1, OTUB1, PABPC1, PABPC4, PABPN1, PAK1, PAPPA, PAWR, PAX3, PC, PCBP1, PCBP2, PCCB, PCK2, PCMT1, PDCD10, PDCD4, PDE4A, PDGFRB, PDHA1, PDIA6, PDK4, PDLIM5, PDPK1, PEBP1, PELO, PES1, PFN1, PGAM2, PGRMC1, PHB2, PHC2, PHC3, PHGDH, PIK3C3, PIK3CD, PIK3R1, PIK3R2, PJA2, PLA2R1, PLG, PLK1, PLK4, POLR2A, POP1, PPBP, PPIB, PPM1A, PPM1D, PPP1CA, PPP1CC, PPP1R12A, PPP2CA, PPP2R2A, PPP2R2B, PRKACA, PRKCH, PRKCI, PRL, PROX1, PRPF19, PSAP, PSMA1, PSMA2, PSMA3, PSMA4, PSMA5, PSMA6, PSMB1, PSMB2, PSMB3, PSMB4, PSMB6, PSMB7, PSMC1, PSMC2, PSMC3, PSMC5, PSMC6, PSMD11, PSMD12, PSMD13, PSMD14, PSMD2, PSMD3, PSMD6, PSMD7, PSMD8, PSMD9, PSME1, PSME2, PSME3, PSME4, PTBP1, PTGER1, PTGER2, PTGER4, PTGES3, PTGFR, PTH, PTHLH, PTPN1, PTPRA, PTPRU, PTS, PVALB, RAB5A, RAD23B, RAD52, RANBP1, RANGAP1, RAP1A, RARRES2, RASSF1, RBL2, RBM10, RBM14, RBM25, RBM3, RBM39, RBMX, RBPMS, RECK, REL, RELB, RELN, RFC3, RFC4, RFC5, RGN, RHEB, RNF2, RNF4, ROCK1, ROCK2, RPL10, RPL23A, RPL29, RPL3, RPL4, RPL7, RPLP0, RPN1, RPS2, RPS23, RPS29, RPS6, RRAD, RRP12, RSF1, RUVBL2, RXRA, RYR1, SART3, SATB1, SDC1, SDHA, SELENBP1, SERPINB2, SET, SF3A1, SF3B1, SF3B2, SF3B3, SFRP1, SFTPB, SFTPC, SGCB, SKP2, SLC16A1, SLC1A5, SLC25A13, SLC25A3, SLC25A6, SLC5A1, SLC7A5, SMAD1, SMARCA2, SMARCA5, SMARCB1, SMARCC2, SMG1, SMURF2, SNAI2, SND1, SNRPB, SNRPD1, SNRPD2, SOCS1, SOS1, SOX11, SOX9, SP100, SRF, SSRP1, SST, ST6GAL1, STAT5A, STAU1, STIM1, STIP1, SUZ12, SYNCRIP, SYNPO2, SYP, TAGLN, TAGLN2, TBP, TCF3, TCOF1, TERF1, TFDP1, TFDP2, TFE3, TFF1, TG, TGFB1I1, TGFBR1, TGFBR2, THBS1, TIAL1, TIMP2, TMPO, TNC, TNFRSF10B, TNFRSF11B, TNIK, TNPO1, TNRC6B, TOP2A, TP53BP1, TP53I3, TPI1, TPM4, TPP1, TREX1, TRIB2, TRIM26, TRIM27, TRIM28, TRIM32, TRPC3, TSC1, TST, TTF2, TUBB, TUBB3, TUBG1, TUFM, TWIST1, TYMS, UBE2D1, UBE2D2, UBE2D3, UBE2E3, UBE2L3, UBE3C, USP15, USP22, USP4, VAPB, VCL, VDAC2, WNT5A, WWOX, XPA, YBX1, YES1, YME1L1, YY1, ZFP36, ZFR, ZFYVE9, ZNF3

Column: mmc1.docx-1-OSCSRDEGs_2
Genes (625): AAMP, AASDHPPT, ABCA2, ABCC8, ABCF1, ACACA, ACBD3, ACD, ACLY, ACTG2, ACTL6A, ACTN1, ACTN2, ACTR1A, ACTR2, ADCY3, ADCY6, ADPRH, AFP, AGR2, AIM2, AIP, AKAP1, AKAP8, AKT3, ALDH1B1, ALOX15B, AMD1, ANAPC10, ANAPC5, ANGPTL2, ANK2, ANKHD1, AP1B1, AP2A2, APBA2, APOL1, ARHGAP11A, ARHGDIA, ARHGEF2, ARID1A, ARID4A, ARID5A, ARIH1, ARIH2, ASCC3, ASGR1, ASNS, ASS1, ATG12, ATP1B2, ATP1B3, ATP6V0A1, ATP6V0A2, ATP6V0B, ATP6V0C, ATP6V0D1, ATP6V0E1, ATP6V0E2, ATP6V1A, ATP6V1B1, ATP6V1B2, ATP6V1C1, ATP6V1D, ATP6V1E1, ATP6V1G1, ATP6V1G2, ATRX, ATXN2L, AURKB, AZGP1, BAG1, BAP1, BCL10, BCLAF1, BFSP1, BRCC3, BRF1, BYSL, CABIN1, CALB2, CAND1, CAPNS1, CAPZA1, CAPZB, CBX7, CCL19, CCL21, CCNA1, CCND2, CCND3, CCNT1, CCR3, CCR6, CCT2, CCT4, CCT6A, CCT7, CCT8, CD19, CD28, CD59, CD63, CD9, CDC16, CDC20, CDC23, CDC27, CDC34, CDH18, CDK2AP1, CDK7, CDK8, CDKN1C, CENPA, CFB, CFI, CHAF1B, CIT, CKAP4, CLCA2, CLNS1A, CLOCK, CNBP, CNN2, CNN3, COL10A1, COMMD1, COMP, COPB1, COPB2, COPS3, COPS7A, COX5B, CPNE3, CPOX, CPVL, CR1, CRKL, CSNK1A1, CSNK2A1, CST1, CTBP1, CTNNA1, CTSK, CUBN, CUL4B, CUL5, CXADR, CXCL12, CYP19A1, CYSLTR1, DAP3, DBN1, DCX, DDX52, DDX6, DEK, DHX15, DHX30, DHX57, DIRAS3, DLAT, DLGAP1, DLK1, DNAJA3, DNAJB6, DNAJC7, DNAJC9, DNPEP, DRG1, DSP, DUSP3, DYNC1I1, DYRK1B, E2F4, ECD, EFEMP1, EHMT2, EIF2B1, EIF2B2, EIF2S2, EIF4A3, EIF4E2, EIF4G2, EIF5, ELP4, EP400, EPHB4, EPOR, ERAL1, EREG, ETV6, EXOSC10, EXOSC7, EXOSC9, FBXO22, FGF5, FIBP, FILIP1L, FKBP1A, FLAD1, FLG, FLII, FLNA, FLOT2, FLT3, FST, FUBP3, FZR1, G3BP2, GABARAP, GADD45G, GANAB, GAP43, GART, GAS2, GATA6, GBP1, GDF11, GDI1, GDI2, GLDC, GLI2, GMPS, GNAO1, GNAS, GNB2, GNMT, GNRH1, GOLGB1, GP1BA, GPD1, GRIK2, GRSF1, GTF2E2, GTF2I, GTPBP1, GYG1, GYPE, GZMB, HAT1, HBP1, HBS1L, HDAC5, HIP1, HIPK3, HLA-B, HLA-DRB1, HLA-E, HMGN1, HPN, HRK, HSD11B1, HSDL2, HSPA4L, HSPH1, IBSP, ID1, ID2, ID3, ID4, IER3, IFIT3, IGFBP2, IGFBP3, IGFBP5, IGFBP6, IHH, IL7R, ILK, IMPDH2, INA, INHBA, INPP4B, IQCB1, IRAK1, IRF8, IRS4, ISG15, IVL, JAK3, JUP, KIF2A, KIF2C, KIFC1, KITLG, KPNA4, KPNA5, KPNA6, KRR1, KRT10, KRT16, KRT19, KRT5, KSR1, L1CAM, LAMA4, LAMA5, LAMP1, LARP1, LARP4, LARP7, LPIN1, LRPPRC, LRRC41, LSM14A, MAD1L1, MAD2L1BP, MALT1, MAP1A, MAP1B, MAP3K12, MAP3K3, MATR3, MBD2, MCCC2, MCM2, MCM6, MCRS1, MDC1, MEN1, MFGE8, MICA, MKI67, MMP12, MPDZ, MPG, MPP1, MRPS11, MRPS18B, MRPS27, MSH5, MTA2, MTAP, MTDH, MTF2, MVP, MXD1, MXI1, MYH6, MYH9, MYL6, MYLK, MYO1B, MYO1C, MYO1D, MYO6, MYOD1, MYT1, MYT1L, NACA, NAP1L1, NAP1L4, NASP, NCBP1, NCBP2, NCOR2, NDN, NF1, NFATC3, NFX1, NFYA, NINJ1, NME4, NOTCH2, NRAS, NRTN, NUDC, NUMB, NUP188, NUP205, NUP50, NXF1, OSBP, OSM, OXTR, PAF1, PAICS, PAK4, PASK, PAX5, PBX1, PDGFRA, PDHA2, PDHB, PDK3, PDLIM7, PEG3, PEX1, PGM1, PIAS2, PIK3R3, PIP5K1A, PIR, PITRM1, PKN1, PLK2, PLOD1, PLOD2, PLS3, PMP22, PMPCB, PNO1, POGZ, POLD1, POLD2, POLDIP3, POLR1C, POLR2B, POLR2C, POLRMT, POSTN, PPAT, PPP1R13B, PPP2R1A, PPP6C, PPRC1, PRG2, PRIM1, PRKACB, PRKAG1, PRKAR1A, PRKAR2A, PROM1, PRPF3, PRPF4, PRPF8, PRPS1, PRPSAP2, PRTN3, PSG1, PSG7, PTGER3, PTTG1, PUM1, RAB3A, RAD17, RAD54L, RAD9A, RALY, RARG, RBBP5, RBM8A, RBP1, RCN2, RFC1, RFC2, RIT1, RNH1, RNPS1, RPA1, RPIA, RPL10A, RPL11, RPL12, RPL13, RPL14, RPL17, RPL18, RPL19, RPL22, RPL23, RPL24, RPL27, RPL27A, RPL28, RPL30, RPL31, RPL32, RPL35, RPL37A, RPL38, RPL5, RPL6, RPL8, RPL9, RPLP1, RPLP2, RPN2, RPP30, RPS11, RPS12, RPS13, RPS14, RPS15, RPS15A, RPS16, RPS17, RPS18, RPS19, RPS20, RPS21, RPS24, RPS25, RPS28, RPS3A, RPS4X, RPS6KA3, RPS6KB2, RPS7, RPS8, RPS9, RRBP1, RRM1, RRM2, RSL1D1, RUNX1, RUVBL1, S100P, SAMHD1, SATB2, SCFD1, SEC13, SEC23A, SEC23B, SEC24C, SEC61B, SERBP1, SERPINH1, SF3A3, SGPL1, SIAH1, SLC12A5, SLC13A3, SLC16A7, SLC25A11, SLC25A12, SLC25A17, SMAD9, SMARCD1, SMARCD2, SMC3, SNRPD3, SNTB2, SNX9, SORT1, SOX2, SPHK2, SPOP, SPTBN1, SPTLC1, SRI, SRP14, SRP54, SRP72, SRPK1, SSB, SSBP1, SSR1, STAT6, STMN1, STRAP, STS, SUOX, SUPT5H, SUPT6H, SUPV3L1, SYNE2, TAC1, TACR1, TACR3, TARBP2, TBC1D4, TBL2, TCF25, TCF7L2, TCP1, TEAD1, TEAD4, TERF2IP, THPO, TIMP3, TJP2, TLE1, TLR5, TMOD1, TNFRSF10D, TNFRSF25, TNKS, TOM1, TOPBP1, TOX, TP53BP2, TPP2, TPR, TPX2, TRA2A, TRAF3IP2, TRAK1, TRDMT1, TRIM22, TRIP13, TRRAP, TSLIG3A, TSN, TUBB1, TUBB2A, TUBB6, TUSC2, U2AF1, U2AF2, UBE2E1, UPF1, UQCRC2, UQCRFS1, USP11, VAPA, VASH1, VPS35, VTI1B, WDR77, WIF1, WNT4, WNT7A, WT1, WTAP, WWTR1, ZBTB7A, ZC3H15, ZC3HAV1, ZMPSTE24, ZNF217, ZNF410, ZNF638
